Paper: PMC13647482
Source: Rummagene, which extracts columns of genes from supplementary tables. Genes are given as human symbols even where the study used another organism, and not in the table's order.

Column: EJI-56-e70296-s001.pdf-2-Target
Genes (11): CD14 CD19 CD34 CLEC4C IL3RA IL7R KIT KLRB1 KLRD1 PTGDR2 PTPRC

Column: EJI-56-e70296-s001.pdf-3-Target
Genes (9): GATA3 IL13 IL17A IL17F IL22 IL5 IL7R KIT PTGDR2
